Paper: PMC3944437
Source: Rummagene, which extracts columns of genes from supplementary tables. Genes are given as human symbols even where the study used another organism, and not in the table's order.

Column: elife01308s003.xlsx-MDAMB231_Sample_1-Entrez_Gene_Symbol
Caption: proteins containing collagen domains; emilins, etc and only within the expected GXPG sequence motifs. **Figure 3—source data 2**  Detailed list of all of the confidently identified peptide spectrum matches (PSMs) from the LC-MS/MS runs of the 11 fractions resulting from off-gel electrophoresis of each of the two MDA-MB-231 tumor replicates and each of the two LM2 tumor replicates.The four tables containing all of the confidently identified peptide spectrum matches (PSMs) from the LC-MS/MS runs of the 11 fractions resulting from off-gel electrophoresis of each of the four tumor samples can be downloaded from MassIVE (http://massive.ucsd.edu) using the identifier: MSV000078535. The file should be accessible at ftp://MSV000078535:[e-mail removed]/results.DOI: http://dx.doi.org/10.7554/eLife.01308.009
Genes (177): PLOD2, P4HA2, MEGF9, LGALS1, AEBP1, FNDC3B, OGN, FBLN5, LAMB3, ASPN, COL10A1, LUM, TGM1, FGA, COL26A1, COL4A4, SERPINE2, CMA1, LPCAT1, COL17A1, WDR33, COL4A5, SERPINB1, COL7A1, PSMD4, ITGA2, F10, LRRC8A, COL1A1, LAMB1, ADAMTSL1, CPNE7, MUC16, CPNE1, FBN1, NID2, FNDC3A, PLG, TNC, LTBP4, F2, ANXA2, S100A8, EFEMP1, COL3A1, PLAT, FBN2, PLOD3, COL16A1, IGFBP3, MMP19, COL6A3, TGM5, ENPP1, COL6A1, MDN1, TINAGL1, ANXA7, CD44, CCN1, PXDN, TGFBI, EMILIN2, ANXA11, POSTN, COL4A2, MMP1, SERPING1, TGM2, S100A6, ANXA6, THBS1, S100A9, ANXA3, NRP1, F13B, LTBP1, THBS2, TNXB, COL6A6, PLAU, TIMP3, C4A, COL5A3, COL4A1, S100A4, ITIH2, SEL1L, CORIN, SERPIND1, MFAP5, MYOM2, COL12A1, SERPINB9, FBLN2, ITGB1, GAS6, VTN, COL19A1, S100A16, CTSD, EPHA2, ITIH3, TLL2, SERPINB12, XRCC5, LOXL1, CPNE3, LGALS3, ANXA5, COL1A2, ECM1, COL14A1, LTBP2, NGLY1, COL5A2, F13A1, ANXA1, MMP14, LAMB2, BGN, LRRC57, WNT16, LAMA4, PARP4, COL13A1, LRRC40, FAT4, S100A11, APOH, COL18A1, COL11A1, XRCC6, TTN, SERPINI2, FN1, EMILIN1, HSPG2, LAMA5, C3, CRLF3, FLG2, DPT, SERPINH1, HRNR, SERPINB6, VWF, BMP1, FGB, SCRIB, SERPINC1, LRRC47, IGFBP7, TENM2, COL6A2, DCN, NOTCH2, COL5A1, FLNC, LMAN1, FLII, MFAP2, CPNE2, CSTB, THSD4, LOX, LAMC1, LAMC2, EPHB2, P3H1, PRELP, PLOD1, NID1, P4HA1, COL11A2, COL2A1, LGALS8

Column: elife01308s003.xlsx-MDAMB231_Sample_2-Entrez_Gene_Symbol
Genes (172): COL13A1, LGALS3, IGFBP3, DCN, LRRC8A, COL4A1, SRPX2, VPS53, LGALS8, PLG, ANXA2, LOX, COL5A2, WDR33, POSTN, FNDC3A, IGFBP7, TGM2, PLAT, ITIH3, C3, NID1, COL11A1, PLOD3, FGA, PRELP, MDN1, WNT16, FGB, LAMC2, CPNE2, ANXA5, P4HA2, MFAP2, SERPINB6, COL7A1, LTBP4, COL1A1, SERPING1, ASPN, MFAP5, SERPIND1, COL4A5, CD44, EPHB2, ANXA1, COL3A1, NOTCH2, FBN2, XRCC6, P3H1, THSD4, FLII, SERPINH1, F2, COL4A2, SERPINB8, MMP19, LRRC47, PLOD1, COL11A2, THBS1, LRCH1, TGM5, COL17A1, COL6A3, THBS2, TGM1, COL19A1, EPHA2, ANXA11, LGALS1, LAMB3, LPCAT1, FBN1, COL6A6, COL16A1, F13A1, HCFC1, CTSD, ADAMTSL1, ECM1, COL2A1, S100A6, FLNC, COL14A1, LAMA4, COL18A1, LAMB2, COL6A1, CPNE3, ANXA4, TGFBI, SCRIB, SERPINB1, PSMD4, COL4A3, ITGB1, PARP4, COL12A1, ITGA2, COL10A1, GAS6, KY, LRRC40, FBLN5, NRP1, MMP1, COL22A1, TLL1, TIMP3, TTN, XRCC5, LRRC57, ENPP1, LAMC1, CCN1, FAT4, S100A2, LAMB1, ANXA3, HSPG2, CRLF3, LAMA5, CPNE8, COL6A2, FLG2, NID2, TNXB, LMAN1, S100A9, S100A11, PXDN, NGLY1, PLAU, SERPINB9, BGN, FN1, PLOD2, MMP14, COL5A1, HRNR, COL5A3, TNC, LTBP2, LOXL1, CSPG4, P4HA1, COL26A1, CSTB, OGN, ANXA6, S100A4, F10, CORIN, EFEMP1, COL4A4, CCN2, S100A16, CPNE1, LTBP1, CNTNAP4, FNDC3B, LAMB4, ANXA7, EMILIN1, SERPINB12, ITIH2, DPT, SEL1L, EGLN1, COL1A2

Column: elife01308s003.xlsx-LM2_Sample_1-Entrez_Gene_Symbol
Genes (200): LRRC47, ADAMTSL1, PSMD4, EMILIN1, THBS1, ANXA3, ITIH2, COL5A2, ECM1, LMAN1, MET, NOTCH2, HABP2, LRCH1, COL2A1, LTBP3, S100A4, ADAM9, CTSB, MMP1, TGFB2, COL12A1, ATF7IP, MDN1, LRCH4, PLOD3, NGLY1, CPNE8, INTS6, SNED1, S100A11, SEMA3C, COL22A1, LAMB3, COL18A1, LAMB1, SERPINB6, PLAU, VTN, MFGE8, COL3A1, FBN2, HTRA1, ANXA2, C4A, PLOD2, SERPINA10, LOXL1, GAS6, HRNR, MMP19, COL10A1, ANXA11, LOX, COL7A1, LAMC2, F10, SRPX, LAMA5, CSPG4, P4HA2, FBN1, TIMP1, COL21A1, SERPIND1, SERPINB9, LTBP2, XRCC5, VPS53, HCFC2, PLG, COL11A1, SRPX2, P3H1, LGALS1, TGFB1, AGRN, NSFL1C, ANGPTL4, ITGA2, COL5A1, F2, EGLN1, IGFBP3, WNT16, LAMC1, NRP1, SEL1L, SERPINB1, COL4A2, WDR33, BGN, CTSF, P3H3, COL16A1, MMP14, ANXA5, P4HTM, LGALS3, S100A6, S100A2, COL4A4, COL4A6, MRC2, CFH, EFEMP1, PTPRJ, MID1, TNC, CSTB, IGF2R, COL25A1, PTGS2, LTBP4, COL6A2, HMCN2, PARP4, PLXNB2, TTN, FNDC3B, PLOD1, SERPINH1, IGFBP7, LAMB2, PXDN, COL5A3, FGB, EFEMP2, EPHB4, C3, ANXA7, BMP1, USF2, TGFBI, HCFC1, ANXA6, MFAP2, P4HA1, CPNE1, DCBLD2, FLNC, FN1, RBSN, EPHB2, F13A1, COL13A1, FAT1, ASTN2, ANXA1, THBS2, NID2, ADAM10, CD44, LRRC57, LRRC8A, LGALS8, CRLF3, PTGS1, SHOC2, CST3, APOH, LTBP1, POSTN, HSPG2, TGM2, FNDC3A, ITGB1, SUSD5, NID1, COL4A5, COL6A1, SERPINE2, IGFBP4, EPHA2, COL1A1, CCN2, LOXL2, COL6A3, THSD4, TLL1, ELN, VWA8, LRWD1, XRCC6, S100A10, SERPING1, CTSD, LAMA4, COL4A1, CTSC, PRG4, COL1A2, LPCAT1, SCRIB, CCN1, FLII, LRRC8C, CPNE3, LRRC40, TINAGL1

Column: elife01308s003.xlsx-LM2_Sample_2-Entrez_Gene_Symbol
Genes (213): ITGB1, RBSN, SCRIB, MFAP5, CCN2, LTBP3, CPNE2, COL16A1, ANXA11, CPNE7, CTSC, LRRC1, COL10A1, EFEMP1, COL5A1, FBN2, GAS6, SNED1, COL6A1, ANXA2, SERPINB1, FNDC3A, CSPG4, BGN, ADAMTSL1, S100A6, MMP19, MFGE8, MFAP2, ADAM10, CTSF, LRCH1, COL14A1, COL1A2, LTBP1, WNT16, COL6A3, IGFBP3, SERPIND1, COL22A1, CMA1, F13A1, INTS6, TINAGL1, PARP4, COL4A2, S100A4, ATF7IP, LTBP2, PLOD1, COL6A2, LAMB2, ANXA7, MDN1, F2, P4HA1, POSTN, LRCH4, PXDN, TNC, FLII, COL3A1, TPBG, ENPP1, THSD4, ANGPTL4, FAT1, LAMC2, SERPINE2, ASTN2, XRCC6, LRWD1, ANTXR2, PLOD2, TGM2, CCN1, ECM1, LGALS3, COL2A1, FLNC, CFH, SHOC2, SERPINH1, PLAU, ANXA6, COL4A6, LTBP4, ANXA5, HSPG2, COL12A1, THBS1, C2, EGLN1, FN1, HTRA1, CORIN, COL5A2, C3, TGFB2, TGM5, VWA8, COL5A3, VTN, TLL2, EFEMP2, ITGA2, TIMP3, PRG4, THBS2, HCFC2, COL18A1, IGFBP7, S100A11, CTSB, PLXNB2, VPS53, TLL1, MERTK, LRRC47, LUM, TIMP1, SERPING1, PLG, LGALS8, NRP1, NSFL1C, BMP1, IGF2R, ADAM9, VWF, EPHB2, ASPN, LPCAT1, LRRC57, P4HA2, COL4A4, PSMD4, LAMC1, COL1A1, NID1, COL7A1, COL24A1, COL4A1, LOXL2, SERPINC1, CTSD, LRRC8C, SPARC, TGFBI, CRLF3, DCBLD2, SUSD5, CPNE8, LOXL1, APOH, COL4A5, SEL1L, HRNR, FBN1, LAMB3, AGRN, MRC2, FGB, NOTCH2, EMILIN1, LAMA4, WDR33, CD44, LAMB1, XRCC5, FNDC3B, C4A, S100A2, CST3, LMAN1, COL8A2, SRPX2, F10, LAMA5, SERPINB6, PTPRC, INTS14, CSTB, EPHA2, ANXA1, SRPX, TTN, ANXA3, LOX, PLOD3, ITIH2, PRELP, LRRC40, CPNE3, COL13A1, LRRC8A, SERPINB9, CPNE5, P3H1, COL11A1, IGFBP4, COL11A2, P4HTM, P3H3, KIF21B, MET, MMP14, MID1, SEMA3C, S100A10, LGALS1, CPNE1, NID2

Column: elife01308s001.xlsx-B_Matrisome-Unnamed_2
Caption: the matrisome of LM2 tumors is composed of 161 proteins (Figure 1B, Figure 2, **Figure 2—source data 1**)  Complete MS data set of ECM-enriched fraction from MDA-MB-231 and LM2 human mammary tumor xenografts.DOI: http://dx.doi.org/10.7554/eLife.01308.005
Genes (96): OGN, CTSC, ANXA1, ANXA5, COL18A1, CTSF, SERPINB9, ECM1, S100A11, HTRA1, ANXA2, PLAT, LTBP1, S100A4, FBLN5, LOXL2, ADAM9, SRPX, LTBP2, COL7A1, ADAM10, LAMB3, LGALS8, NGLY1, PLOD1, AGRN, THSD4, MMP1, PRG4, ELN, CST3, IGFBP4, ANXA3, CSTB, P3H1, ANXA6, LOX, MMP19, SNED1, COL13A1, CCN1, F2, PXDN, P3H3, LTBP3, COL17A1, PLOD2, COL19A1, CTSD, ADAMTSL1, S100A16, LTBP4, PLOD3, COL22A1, S100A10, WNT16, GAS6, SERPINH1, P4HA1, ANGPTL4, HCFC2, CCN2, LAMC2, COL24A1, TINAGL1, P4HTM, F10, SERPINB6, S100A2, COL26A1, LGALS3, TGM2, TIMP1, TGFBI, LGALS1, MMP14, IGFBP3, COL4A4, EFEMP2, THBS1, ANXA11, CTSB, EGLN1, S100A6, HCFC1, PLAU, IGFBP7, CRLF3, FLG2, ANXA7, LMAN1, SERPIND1, P4HA2, S100A9, MFAP2, MFGE8

Column: elife01308s002.xlsx-B_ECM-Unnamed_3
Caption: values indicated in column P and AB for the MDA-MB-231 and LM2 tumors respectively (**Figure 3—source data 1**)  Complete MS data set of ECM-enriched fraction from MDA-MB-231 and LM2 human mammary tumor xenografts taking into account the origin of matrisome proteins.DOI: http://dx.doi.org/10.7554/eLife.01308.008
Genes (141): OGN, CSTB, COL4A6, COL2A1, LGALS1, TGM2, COL5A2, AGRN, ELN, SERPINH1, PLOD2, COL13A1, S100A9, TLL1, P4HA2, CCN1, LTBP4, PRG4, ECM1, WNT16, LAMA2, SERPINB9, COL6A3, LTBP1, LMAN1, LAMB3, MMP1, COL14A1, LOX, IGFBP7, THBS2, LAMC1, PRELP, MMP14, F10, COL24A1, HCFC2, PLAT, CRLF3, P4HTM, COL18A1, COL19A1, MFGE8, COL4A3, MMP19, GAS6, CTSD, S100A8, COL10A1, ADAM9, CTSC, S100A11, IGFBP4, FGB, SNED1, S100A10, COL6A1, ANXA11, LAMA5, CTSB, COL3A1, LOXL2, SERPIND1, ADAMTSL1, COL5A3, PLAU, LGALS8, COL1A1, SERPING1, S100A4, TLL2, COL11A2, IGFBP3, ANXA1, FBN1, FLG2, ANGPTL4, CTSF, ANXA6, NGLY1, ANXA5, LAMC2, COL17A1, S100A6, COL1A2, LGALS3, EGLN1, COL5A1, SRPX, COL6A2, COL7A1, COL22A1, LAMB1, LAMB2, LAMA3, S100A16, TINAGL1, P3H1, TIMP1, COL4A4, ADAM10, HSPG2, POSTN, FBLN5, HCFC1, ANXA3, DCN, SERPINC1, COL12A1, F2, CST3, PLOD1, TNC, P4HA1, TGFBI, FN1, LTBP2, COL16A1, SERPINB6, EFEMP1, HTRA1, CCN2, LTBP3, MFAP2, S100A2, EFEMP2, ANXA7, THBS1, ANXA2, THSD4, PXDN, TNXB, SERPINE2, COL26A1, COL4A1, COL4A2, COL6A6, P3H3, PLOD3, COL4A5, COL11A1
